Paper: PMC3689808
Gene lists read by software from the paper's tables and supplementary files (Rummagene). Names were converted to human gene symbols, whatever the organism studied; row order is not kept.

Column: 971.nxml--Gene
Caption: these SNPs using FuncPred (http://snpinfo.niehs.nih.gov/index.html). The SNPs selected to the study are shown in **Table 2**  Selected SNPsCD209DDX58DDX59MBL2TLR2TLR3TLR9
Genes (7): MBL2, TLR3, RIGI, CD209, TLR9, DDX59, TLR2
